Paper: PMC5529375
Gene lists read by software from the paper's tables and supplementary files (Rummagene). Names were converted to human gene symbols, whatever the organism studied; row order is not kept.

Column: 41598_2017_Article_6930.nxml--Primer
Caption: were designed based on mt genomes sequences obtained from other Lepidopteran insects14, 15 (Table **2**)  Primers used in this studyF1R1F2R2F3R3F4R4F5R5F6R6F7R7F8R8F9R9
Genes (10): ATP5PF CD1A CD1C CD1D F2 F3 F5 F7 F8 F9
